Source: Rummagene, which extracts columns of genes from supplementary tables. Genes are given as human symbols even where the study used another organism, and not in the table's order.

Genes (34): PRORP, UBE2E2, ITGA8, HHAT, TIGAR, NR2E3, HTR4, UACA, SYN2, RELN, CNTNAP2, FSHR, ANKHD1, ASIC2, RAP1GDS1, C1orf146, ANO3, C8orf34, GABRA3, AFG1L, THRB, RALGPS1, RHOU, PEAK1, DGKB, SMAP1, CXCL13, CSMD1, SYNDIG1, PDE12, SRGAP2B, RAB3IP, LRRTM4, SLC35F1
Column: pbio.2003067.s005.xlsx-SpIRE_97-622-Gene
Caption: full-length L1s in the L1PA1–L1PA6 subfamilies are actually SpIRE97/622 sequences (S1 Fig; S1 Data; **S1 Table**)  Additional information for each SpIRE. Data underlying Figs 1 and 5.Each tab contains information for a single SpIRE. Column 1 indicates the class of SpIRE and the designated clone number (e.g., SpIRE(97/622)-6). Column 2 indicates the L1 subfamily. Column 3 indicates the chromosome. Column 4 indicates the first nucleotide of the “filled site” in the HGR. Column 5 indicates the length (bp). Column 6 indicates whether the insertion resides within a gene and the name of that gene. Column 7 indicates the transcriptional orientation of the SpIRE with respect to the gene transcriptional orientation (same orientation = “Same”; opposite orientation = “Opp.”). Column 8 indicates the calculated L1 EN cleavage sequence of the insertion, where (/) indicates the location of the endonucleolytic nick. Column 9 indicates the putative size of the TSD. Column 10 indicates whether the insertion contains an L1-mediated sequence transduction. Column 11 indicates the length in bp of putative untemplated, mismatched, or 3′ transduced sequences flanking the SpIRE. Column 12 indicates additional major deletions within the SpIRE and indicates the nucleotides that have been lost in reference to L1.3 (accession #L19088). Column 13 provides additional comments about each SpIRE (See Gilbert et al. 2005). EN, endonuclease; HGR, human genome reference; L1, Long interspersed element-1; SpIRE; spliced integrated retrotransposed element; TSD, target site duplication.(XLSX)  Click here for additional data file

Paper: PMC5860796
